Paper: PMC4431878
Gene lists read by software from the paper's tables and supplementary files (Rummagene). Names were converted to human gene symbols, whatever the organism studied; row order is not kept.

Column: pone.0126408.s006.docx-0-S5_Table_SNPs_analyzed_in_current_study_4
Caption: GDM, and pregnancy traits (94 SNPs, 57 SNPs, 10 SNPs and 15 SNPs, respectively) (**S5 Table**)  SNPs analyzed in current study.(DOCX)  Click here for additional data file
Genes (97): ADAMTS9, ADCY5, ADIPOQ, ADIPOR1, ADIPOR2, ANK1, ANKRD55, ARAP1, BCAR1, BCL11A, BDNF, CADM2, CAPN10, CCND2, CDKAL1, CXCL8, DGKB, DUSP9, ETV5, FAIM2, FANCL, FTO, GCK, GIPR, GLIS3, GNPDA2, GRB14, HHEX, HMG20A, HMGA2, HNF1A, HNF1B, HNF4A, IDE, IGF2BP2, IL6, IRS1, JAZF1, KCNJ11, KCNQ1, KCTD15, KLF14, KLF9, KLHL42, LEP, LEPR, LINGO2, LRP1B, MAEA, MAP2K5, MC4R, MTCH2, MTIF3, MTNR1B, NOTCH2, NRXN3, NUDT3, PCSK1, PEPD, PLD1, PPARG, PRC1, PRKD1, PROX1, PSMD6, PTBP2, PTPRD, RETN, RPL27A, SEC16B, SERPINA3, SH2B1, SKOR1, SLC16A11, SLC30A8, SLC39A8, SPRY2, SRR, ST6GAL1, TCF7L2, TFAP2B, TH, THADA, TINAG, TLE1, TMEM160, TMEM18, TNF, TNNI3K, TP53INP1, TPH1, UBE2E2, WFS1, ZBED3, ZFAND3, ZFAND6, ZNF608

Column: pone.0126408.s004.docx-0-S3_Table_Allele_frequencies_of_the_genetic_variants_associated_with_the_risk_of_GDM_and_related_metabolic_traits_in_Mexican_women_as_well_as_SLC16A11_loci
Caption: effect of the KCNQ1 variants between the two groups (t test P>0.1) (Table 5). **S3 Table**  Allele frequencies of the genetic variants associated with the risk of GDM and related metabolic traits in Mexican women, as well as SLC16A11 loci.(DOCX)  Click here for additional data file
Genes (5): ARAP1, KCNQ1, MTNR1B, SLC16A11, TCF7L2
